Gene lists read by software from the paper's tables and supplementary files (Rummagene). Names were converted to human gene symbols, whatever the organism studied; row order is not kept.

Genes (2285): A2M AACS AADAC AAK1 AAMP ABAT ABCA1 ABCA10 ABCA13 ABCA5 ABCA6 ABCA8 ABCA9 ABCC3 ABCC4 ABCC6 ABCD2 ABCG1 ABHD5 ABI3BP ABLIM2 ABLIM3 ABR ABTB3 ACACA ACACB ACADS ACER3 ACKR3 ACO1 ACOT7 ACOX1 ACSL1 ACSM5 ACSS2 ACSS3 ACTG1 ACTN4 ACVR1C ACVRL1 ACYP2 ADA ADA2 ADAM12 ADAM33 ADAMTS1 ADAMTS12 ADAMTS17 ADAMTS18 ADAMTS5 ADAMTS9 ADAMTSL3 ADAP2 ADARB2 ADCK1 ADCY4 ADCY5 ADCY6 ADD1 ADD3 ADGRF5 ADGRL4 ADGRV1 ADH1B ADH5 ADIPOQ ADIPOR2 ADK ADM ADRA1A AEBP1 AEBP2 AFAP1L1 AFF2 AFF3 AFG1L AFG2A AGBL1 AGBL3 AGBL4 AGFG1 AGO4 AGPAT2 AGPAT3 AGTPBP1 AGTR1 AHI1 AHNAK AHNAK2 AIF1L AIFM2 AIG1 AK4 AK5 AK9 AKAP1 AKAP19 AKAP6 AKR1B1 AKR1C2 AKT2 AKT3 ALDH1A2 ALDH1L1 ALDH1L2 ALDH2 ALDOC ALK ALOX5 AMBRA1 AMPD3 AMPH AMY2B ANAPC5 ANGPT1 ANGPTL1 ANGPTL2 ANGPTL4 ANK1 ANK2 ANK3 ANKDD1A ANKRD29 ANKRD30A ANKRD36B ANKRD36C ANKRD44 ANKS1A ANO2 ANO3 ANO5 ANP32B ANPEP ANTXR1 ANTXR2 ANXA1 ANXA2 AOAH AOC3 AOPEP AOX1 AP3S1 APBB1IP APBB2 APCDD1 APIP APLNR APLP2 APMAP APOBEC3C APOD APOE APOL3 APP AQP1 AQP7 ARF3 ARF4 ARFGEF1 ARFGEF3 ARGLU1 ARHGAP1 ARHGAP12 ARHGAP15 ARHGAP17 ARHGAP22 ARHGAP25 ARHGAP26 ARHGAP29 ARHGAP31 ARHGAP42 ARHGAP6 ARHGDIB ARHGEF15 ARHGEF28 ARHGEF40 ARHGEF6 ARID1B ARID2 ARID3A ARIH1 ARL1 ARL15 ARL6IP5 ARLN ARMH3 ARRB1 ARRDC3 ASAP1 ASB8 ASH1L ASIC2 ASPA ASPH ASPN ASPNAT ASTN2 ATAD2B ATG10 ATG7 ATL2 ATL3 ATOSA ATP10A ATP11A ATP13A3 ATP1A1 ATP1A2 ATP2B2 ATP2C1 ATP5IF1 ATP6AP2 ATP6V0E1 ATP8A2 ATP8B4 ATP9A ATR ATRAID ATXN7L1 AVL9 AXL AZGP1 B2M BACH1 BAG4 BANK1 BASP1 BAZ1A BCAR3 BCAS3 BCKDHB BCL2 BCL2L13 BCR BDH2 BICC1 BLCAP BMP2K BMP6 BMPER BNIP3L BOC BOK BPNT2 BRK1 BST2 BTBD9 BTNL9 BZW1 C12orf57 C15orf61 C16orf95 C17orf58 C19orf12 C1QA C1QB C1QTNF7 C1R C1S C1orf21 C2CD2 C3 C5orf15 C7 C8orf34 CA10 CA12 CA4 CAB39L CACHD1 CACNA1A CACNA1B CACNA1D CACNA1E CACNA2D1 CACNB2 CACUL1 CADM1 CADM2 CADPS CALB2 CALD1 CALHM2 CALM2 CALN1 CALU CAMK2D CAMKK1 CAMKMT CAMSAP1 CAMTA1 CANX CAP2 CAPN2 CARD18 CARD8 CARMIL1 CASP4 CAT CAV1 CAV2 CAVIN2 CBL CBLB CCAR1 CCBE1 CCDC141 CCDC170 CCDC178 CCDC3 CCDC69 CCDC7 CCDC80 CCDC88C CCDC91 CCN2 CCN5 CCND1 CCND2 CCND3 CCNDBP1 CCNI CCNYL1 CCSER1 CD109 CD163 CD163L1 CD248 CD276 CD300LG CD320 CD34 CD36 CD4 CD44 CD46 CD47 CD52 CD53 CD55 CD59 CD63 CD74 CD81 CD84 CD9 CD93 CD96 CD99 CDC42BPA CDC42BPB CDC42EP3 CDC42SE2 CDC50A CDH11 CDH13 CDH20 CDH23 CDH4 CDH5 CDIPT CDK6 CDKAL1 CDKN1C CDKN2C CDON CDYL2 CECR2 CELF1 CELF2 CELF4 CELSR1 CEMIP2 CEP112 CEP126 CEP85L CEPT1 CERCAM CERS5 CERS6 CES1 CFAP54 CFAP61 CFD CFH CFLAR CHCHD2 CHCHD3 CHCHD6 CHD7 CHIT1 CHKA CHL1 CHN1 CHP1 CHRDL1 CHRM3 CHST11 CIDEA CIDEC CILP CIT CKAP4 CLASP1 CLDN5 CLEC16A CLEC2B CLEC3B CLIC4 CLIC5 CLIP4 CLMN CLMP CLOCK CLSTN1 CLSTN2 CLTC CLU CMIP CMKLR1 CMTM3 CMTM6 CMTM7 CMTM8 CNBD1 CNBP CNIH1 CNIH4 CNTN5 CNTNAP2 CNTNAP3B CNTNAP5 COBL COBLL1 COL12A1 COL14A1 COL15A1 COL16A1 COL1A1 COL1A2 COL22A1 COL23A1 COL24A1 COL25A1 COL27A1 COL3A1 COL5A1 COL5A2 COL6A1 COL6A2 COL6A3 COL6A6 COL8A1 COLEC12 COMMD10 COPB1 COPB2 COPG2 COPS8 COQ8A COX14 COX4I1 COX4I2 COX5A COX7A1 CP CPA6 CPAMD8 CPB1 CPE CPEB3 CPEB4 CPM CPNE3 CPNE4 CPNE8 CPQ CPXM1 CRADD CREBBP CREG1 CRHBP CRIM1 CRIP2 CRISPLD2 CRLS1 CRYAB CRYBG1 CSAD CSF1 CSF1R CSF2RA CSGALNACT1 CSMD1 CSMD2 CSMD3 CSPG4 CSRP1 CST3 CTDSP2 CTHRC1 CTIF CTNNA2 CTNNA3 CTNNBIP1 CTNNBL1 CTSC CTSF CTSK CTSL CTSO CTSS CTTNBP2 CUX1 CUX2 CXCL12 CXCL14 CYB5A CYBRD1 CYCS CYGB CYP26B1 CYP27A1 CYP2R1 CYP4B1 CYP4V2 CYP4X1 CYP7B1 CYRIB CYTH1 CYYR1 DAAM1 DAAM2 DAB1 DAB2 DAB2IP DACH1 DAD1 DAPK1 DAPK2 DAZAP2 DBN1 DCAF5 DCC DCDC1 DCLK1 DCLK2 DCN DCTN2 DCTN3 DCTN5 DCUN1D4 DDHD1 DDOST DDX46 DDX5 DEK DENND1B DENND4C DENND5B DEPP1 DGAT1 DGAT2 DGKG DGKI DGLUCY DHDDS DHRS7 DHRSX DIMT1 DIP2B DIP2C DIPK2B DIS3L2 DISC1 DLC1 DLG1 DLGAP1 DLGAP2 DMD DMGDH DNAAF9 DNAH3 DNAH6 DNAH9 DNASE1 DNHD1 DNM1 DNM2 DNM3 DOCK10 DOCK11 DOCK2 DOCK3 DOCK5 DOCK6 DOCK8 DOCK9 DPF3 DPH6 DPP10 DPP6 DPT DPYSL2 DPYSL3 DSCAM DSCAML1 DSE DSG2 DSTN DTNA DTNB DTWD1 DUSP1 DYNLT1 DYSF EBF1 EBF3 ECE1 ECHDC1 ECHDC2 ECHDC3 ECHS1 ECM1 ECM2 EDNRB EEFSEC EEIG2 EEPD1 EFCAB6 EFEMP1 EFEMP2 EFNA5 EGFR EGLN3 EHBP1 EHMT1 EID1 EIF1 EIF2B3 EIF3A EIF3F EIF3M EIF4A2 EIF4B EIF4H ELL2 ELMO1 ELMOD3 ELN ELOVL5 EMC1 EMC7 EMCN EML4 EMP2 EMP3 ENOX1 ENPP1 ENPP2 ENTREP2 EOGT EPAS1 EPB41 EPB41L1 EPB41L4A EPB41L4B EPHB1 EPHB2 EPM2A ERBB4 ERC1 ERC2 ERG ERLEC1 ERMP1 ERRFI1 ERV3-1 ESD ESR1 ESRRB ESRRG ETFA ETFB ETFDH ETV5 ETV6 EVL EXD3 EXOC4 EXOC6 EXOC6B EYA2 EYS F10 F13A1 F8 FABP4 FABP5 FADS3 FAF1 FAH FAM107B FAM110B FAM120B FAM135B FAM13A FAM180A FAM222B FAM228B FAM241A FAM3C FAM8A1 FANCC FAP FARP1 FARP2 FASN FAT3 FAT4 FAU FAXDC2 FBLN1 FBLN2 FBLN5 FBN1 FBXL17 FBXL20 FBXL3 FBXL7 FBXO32 FBXW4 FBXW7 FCER1G FCGRT FCHSD2 FGD4 FGF10 FGF13 FGF14 FGF2 FGF7 FGFR1 FGGY FGL2 FHIT FHOD3 FIGN FILIP1L FKBP7 FKBP9 FLI1 FLRT2 FLT1 FMN1 FMNL2 FMNL3 FMO1 FN1 FNBP1 FNBP1L FNDC1 FNIP2 FOLR2 FOXJ3 FOXO1 FRAS1 FRMD1 FRMD3 FRMD4A FRMD4B FRMD5 FRMD6 FRY FST FSTL1 FSTL4 FTH1 FUCA2 FYB1 FYN FZD7 G0S2 GAB2 GABBR1 GABBR2 GABRE GABRG3 GALNT12 GALNT14 GALNT15 GALNT17 GALNT18 GALNTL6 GAPVD1 GAREM1 GARRE1 GAS1 GAS6 GAS7 GASK1B GBE1 GCLC GDF10 GDPD5 GFOD1 GFPT2 GFRA1 GFRA2 GGT5 GHR GIMAP7 GIMAP8 GJA1 GLCCI1 GLDN GLG1 GLI3 GLIS1 GLO1 GLS GLT8D1 GLT8D2 GLUD1 GLYAT GMDS GMFG GNAI1 GNAI3 GNAQ GNG2 GNG7 GOLGA4 GOLGA8B GOLGB1 GPAM GPAT3 GPATCH2 GPC3 GPC4 GPC5 GPC6 GPCPD1 GPD1 GPHN GPI GPNMB GPT2 GPX1 GPX3 GPX4 GPX8 GRAMD1B GRIA4 GRID1 GRID2 GRIK1 GRIK3 GRIK4 GRIN2A GRIN2B GRIP1 GRK3 GRM8 GSAP GSDMB GSE1 GSG1L GSN GSTM3 GSTM5 GTF2IRD1 GUCY1A1 GULP1 GYG2 H3-3B H6PD HACD2 HADH HAVCR2 HBA2 HCK HCLS1 HDAC9 HDC HDGF HEBP2 HECTD4 HEG1 HELZ HERC4 HERPUD1 HES1 HEXB HHAT HIBCH HIC1 HIP1 HIPK2 HIVEP3 HK2 HLA-DMA HLA-DPA1 HLA-DPB1 HLA-DRA HLA-DRB1 HLCS HLF HNRNPA0 HNRNPA2B1 HNRNPH1 HNRNPH2 HNRNPK HOOK2 HPCAL1 HPF1 HPGDS HSBP1 HSDL2 HSP90B1 HSPA12A HSPA5 HSPB6 HSPB7 HSPG2 HTRA1 HTRA3 HYDIN ICA1 IDH1 IDH3G IFI16 IFI27 IFI27L2 IFI44L IFI6 IFIT1 IFITM1 IFITM2 IFITM3 IFNGR1 IFT57 IGFBP3 IGFBP4 IGFBP5 IGFBP6 IGFBP7 IGSF10 IGSF21 IKBKB IKZF1 IL10RA IL11RA IL13RA1 IL15RA IL1RAPL1 IL1RAPL2 IL33 IL3RA IL6ST IMMP2L INMT INPP4A INPP4B INPP5A INPP5D INTS6L IPO5 IPO9 IQCJ-SCHIP1 IQGAP1 IQGAP2 IQSEC1 IRF2BP2 IRS2 ISLR ISM1 ITGA1 ITGA11 ITGA6 ITGA7 ITGAM ITGAV ITGB2 ITM2A ITM2B ITPK1 ITPKB ITPR1 ITPR2 ITSN1 ITSN2 JAG1 JAGN1 JAK2 JAM3 JARID2 JAZF1 JUN JUND KALRN KANK1 KANK4 KANSL1 KATNAL2 KATNBL1 KATNIP KAZN KCNAB1 KCNB1 KCND2 KCND3 KCNIP2 KCNJ6 KCNMA1 KCNQ1 KCNQ3 KCNT2 KCTD12 KCTD8 KDELR1 KDELR2 KDELR3 KDM2B KDM4B KDM4C KDM6A KDR KDSR KIAA0040 KIAA0232 KIAA0825 KIAA1217 KIAA1671 KIF13A KIF13B KIF16B KIF21A KIF26B KIF5B KIF6 KIFC3 KIRREL3 KIT KLB KLF4 KLF6 KLF9 KLHDC10 KLHL3 KLHL31 KLHL5 KLHL9 KLRD1 KPNA4 KSR1 KSR2 L3MBTL4 LAIR1 LAMA2 LAMA3 LAMB2 LAMC1 LAMP1 LAMP2 LAPTM4A LAPTM5 LARGE1 LARP1 LARP1B LARP4B LARP6 LCORL LCP1 LCP2 LDAF1 LDAH LDLRAD3 LDLRAD4 LEP LEPR LEPROT LGALS12 LGALS3 LGALS3BP LGR4 LHFPL3 LHFPL6 LIMA1 LIMCH1 LIMS1 LIN7A LINGO2 LMAN1 LMNA LMO3 LOX LPAR1 LPGAT1 LPIN1 LPL LRBA LRCH1 LRIG1 LRIG3 LRMDA LRP1 LRP10 LRP1B LRP5 LRP6 LRRC32 LRRC58 LRRC7 LRRFIP1 LRRFIP2 LRRIQ3 LRRK2 LRRN4CL LRRTM4 LSP1 LTBP1 LTBP2 LTBP3 LTBP4 LUM LUZP1 LVRN LY6E LYN LYST MACROD2 MACROH2A2 MAD1L1 MAF MAFB MAGED2 MAGI1 MAGI2 MAGT1 MAML3 MAMLD1 MAN1A1 MAN2B2 MAOA MAOB MAP1A MAP1B MAP2K1 MAP2K5 MAP2K6 MAP3K13 MAP3K5 MAP4 MAP4K3 MAP4K4 MAP7 MAP7D3 MAPK10 MAPKAP1 MAPT MARCKS MARVELD1 MASP1 MAST4 MATN2 MBNL2 MCAM MCCC1 MCF2L MCFD2 MCOLN3 MCTP1 MCU MDFIC MDH1 MDM2 MDM4 ME1 ME3 MECOM MEDAG MEF2A MEF2C MEGF11 MEGF9 MEIS2 MEOX1 MET METTL15 MFAP4 MFAP5 MFGE8 MFSD6 MGAT4A MGAT5 MGLL MGP MGST1 MICAL2 MICAL3 MIS18BP1 MITF MLF2 MLLT10 MLXIPL MMD MMP2 MMRN2 MNAT1 MOB1A MORF4L1 MORF4L2 MPPED2 MPZL1 MRAS MRC1 MRC2 MREG MRFAP1 MROH9 MRPS6 MS4A4A MS4A6A MS4A7 MSH3 MSI2 MSRA MSX1 MTCH1 MTCH2 MTDH MTERF1 MTMR12 MTOR MTURN MTUS1 MTUS2 MVP MX2 MXRA5 MXRA8 MYADM MYEOV MYH11 MYH14 MYH9 MYL12B MYLK MYO10 MYO16 MYO18B MYO1C MYO1E MYO1F MYO3B MYO5A MYO5B MYO5C MYO9B MYOC MYOM1 MYRIP MYT1L N4BP2L2 NABP1 NALF1 NAV1 NAV2 NAV3 NBAS NBEA NBPF12 NCK1 NCKAP1 NCKAP5 NDFIP1 NDN NDUFAF5 NDUFAF6 NEBL NEDD4L NEGR1 NEK7 NELL1 NES NET1 NEURL1B NFASC NFATC3 NFE2L2 NFIA NFIB NFKBIA NFU1 NFYB NHERF2 NHS NIBAN1 NID1 NKAIN2 NKAIN3 NKTR NLGN4X NLK NLRC5 NLRP1 NMB NMNAT2 NMRK1 NNMT NNT NOL4L NOS1 NOS1AP NOSTRIN NOTCH2 NOTCH4 NOVA1 NOVA2 NOX4 NPAS3 NPLOC4 NPY1R NQO1 NR3C2 NRCAM NRF1 NRG1 NRG2 NRG3 NRIP1 NRP2 NRXN3 NSD2 NSMCE2 NSMCE4A NSUN6 NT5E NTM NTN1 NTRK2 NTRK3 NUBPL NUCKS1 NUDCD3 NUP107 NWD2 OAF OCA2 OCIAD1 OGA OGN OLA1 OLFM2 OLFML1 OLFML2B OLFML3 OMD OPCML OPHN1 ORMDL1 ORMDL3 OSBP2 OSBPL11 OSBPL1A OSBPL3 OSER1 OSMR OSR2 OSTC OTUD7B P3H1 P4HA1 PACS1 PACSIN2 PAG1 PAK3 PALD1 PALM2AKAP2 PALMD PALS1 PAM PAMR1 PAN3 PARN PARP8 PARVB PATJ PBRM1 PBX1 PCBP3 PCCA PCDH11X PCDH15 PCDH18 PCDH7 PCDH9 PCED1B PCGF5 PCK1 PCLO PCNX1 PCOLCE PCOLCE2 PCSK2 PCSK5 PCSK6 PDE10A PDE1C PDE2A PDE3B PDE4B PDE4D PDE8A PDGFC PDGFD PDGFRA PDGFRB PDGFRL PDHX PDIA3 PDK4 PDLIM1 PDXDC1 PDXK PDZD2 PDZRN3 PDZRN4 PECAM1 PECR PELI1 PEPD PER2 PEX11A PEX14 PFKFB1 PFKFB3 PGCKA1 PGRMC1 PHACTR1 PHACTR2 PHACTR3 PHIP PHKA2 PHLDB1 PHLDB2 PHLPP1 PI16 PI4KA PICALM PID1 PIEZO1 PIEZO2 PIGL PIGT PIK3AP1 PIK3C2A PIK3CB PIK3R1 PIK3R5 PIKFYVE PIP4K2A PIP5K1B PITPNC1 PITPNM2 PKD1L1 PKD2 PKHD1 PKM PKN2 PKNOX2 PKP2 PKP4 PLA2G2A PLA2R1 PLAAT3 PLAC9 PLAGL1 PLB1 PLBD1 PLBD2 PLCB1 PLCB4 PLCE1 PLCG2 PLCH1 PLCL1 PLD5 PLEC PLEKHA5 PLEKHA7 PLEKHB2 PLEKHG1 PLEKHG5 PLEKHM3 PLIN1 PLIN4 PLIN5 PLOD2 PLOD3 PLP2 PLPP1 PLPP3 PLS3 PLSCR4 PLTP PLVAP PLXDC1 PLXDC2 PLXNA1 PLXNA2 PLXNA4 PMEPA1 PMP22 PNISR PNMA1 PNN PNPLA2 PNRC2 PODN PODXL POFUT4 POGLUT3 POLI POLN POU2F2 POU6F2 PPA1 PPARG PPARGC1B PPFIA2 PPIC PPL PPM1H PPM1L PPP1CC PPP1R12B PPP1R13B PPP1R16B PPP1R1A PPP1R1B PPP1R9A PPP2R1B PPP2R2B PPP2R2C PPP2R2D PPP2R5A PPP3CA PPP6C PPP6R2 PPT1 PRAG1 PRCP PRDM16 PRDX1 PRDX2 PRDX4 PRELP PREX1 PREX2 PRG4 PRICKLE1 PRKAA1 PRKAG2 PRKAR1A PRKAR1B PRKAR2B PRKCA PRKCB PRKCD PRKCE PRKCH PRKCQ PRKG1 PRKN PRNP PROCR PROS1 PRR16 PRR5 PRR5L PRRC2B PRRX1 PRXL2A PSAP PSG8 PSMA1 PSMA4 PSMD14 PSME1 PSPC1 PTBP1 PTGER3 PTGES PTGFR PTGFRN PTGIS PTK2B PTMA PTPN14 PTPN3 PTPN4 PTPRB PTPRC PTPRE PTPRF PTPRJ PTPRM PTPRN2 PTPRQ PTPRT PTTG1IP PWWP2A PXDN PYGB PYGL PZP QKI QSOX1 QTMAN R3HDM1 R3HDM2 RAB14 RAB27B RAB31 RAB34 RABGAP1 RAC1 RACK1 RAD23B RAD51B RAD54L2 RAF1 RALGAPA2 RALYL RAMP2 RAMP3 RAN RANBP17 RAP1GAP2 RAP1GDS1 RAPGEF1 RAPGEF2 RAPGEF3 RAPGEF4 RAPGEF5 RARB RARG RARRES2 RASAL2 RASGEF1B RASGRF2 RASGRP3 RASSF3 RBBP7 RBFOX1 RBFOX3 RBL2 RBM20 RBM25 RBM47 RBM6 RBMS2 RBP4 RBP7 RBPJ RBPMS RBX1 RC3H1 RCL1 RCN1 RCN3 RCOR1 RCSD1 RDH11 RDH5 RECK REEP5 RELA RET RETREG1 RETSAT REV3L RFLNA RFTN1 RGCC RGS22 RGS5 RGS6 RGS7 RHOBTB1 RHOJ RHOT1 RHOU RIMBP2 RIN3 RIPOR2 RLIM RNASE1 RND3 RNF13 RNF130 RNF144B RNF150 RNF180 RNF216 RNF24 RNF38 RNH1 RNLS RNPC3 ROBO2 ROBO4 ROR2 RORA RPH3AL RPL10 RPL10A RPL11 RPL15 RPL21 RPL24 RPL34 RPL35A RPL41 RPL5 RPL7 RPL7A RPLP0 RPLP1 RPLP2 RPN1 RPN2 RPRD1A RPS13 RPS14 RPS18 RPS2 RPS25 RPS27 RPS27A RPS27L RPS3A RPS6KA2 RPS8 RPSA RPTOR RRAGA RREB1 RSL24D1 RSRC1 RTN1 RTRAF RTTN RUFY2 RUNX1 RUNX1T1 RUNX2 RUSC1 RYR2 RYR3 S100A10 S100A11 S100A13 S100A4 S100A6 S100B S1PR2 SAA1 SAA2 SAMD3 SAMD4A SAMHD1 SASH1 SAT1 SCAF11 SCAPER SCARA3 SCARA5 SCARB1 SCARB2 SCD SCFD2 SCLT1 SCN9A SCPEP1 SCRN2 SCUBE2 SDC2 SDCBP SDK2 SEC13 SEC14L1 SEC31A SEC61A1 SECISBP2 SEL1L2 SELENOF SELENOM SELENOP SELENOS SEMA3D SEMA3G SEMA4D SERINC3 SERINC5 SERPINA5 SERPINF1 SERPING1 SERPINH1 SESN1 SESN3 SESTD1 SETBP1 SETD2 SFMBT2 SFRP1 SFRP2 SFT2D2 SGCE SGCG SGK1 SGK2 SGK3 SGMS1 SH3BGRL SH3BGRL2 SH3BP2 SH3KBP1 SH3PXD2B SH3RF3 SHANK2 SHANK3 SHISA6 SHISA9 SHPRH SHROOM3 SHROOM4 SIK2 SIK3 SIL1 SIPA1L1 SIPA1L3 SKAP1 SLC14A2 SLC16A7 SLC19A3 SLC1A3 SLC22A23 SLC22A3 SLC24A2 SLC24A3 SLC25A1 SLC25A16 SLC25A20 SLC25A21 SLC25A24 SLC25A26 SLC29A4 SLC2A10 SLC2A4 SLC30A10 SLC35B4 SLC35F1 SLC35F3 SLC35F4 SLC38A2 SLC39A11 SLC40A1 SLC43A1 SLC43A3 SLC44A1 SLC4A4 SLC5A3 SLC5A6 SLC7A6 SLC8A1 SLC8A3 SLCO2B1 SLIT2 SLIT3 SLITRK4 SLTM SLU7 SLX4IP SMAD3 SMAD6 SMARCA1 SMARCA2 SMG6 SMIM12 SMIM14 SMIM36 SMOC2 SMYD3 SNAI2 SNCG SND1 SNRK SNTG2 SNX10 SNX25 SNX29 SNX33 SNX7 SNX9 SOBP SOD3 SON SORBS1 SORBS2 SORCS1 SORCS2 SORCS3 SORL1 SORT1 SOS1 SOS2 SOX4 SOX5 SOX6 SPAAR SPAG16 SPARCL1 SPCS1 SPEN SPIDR SPIRE1 SPOCK1 SPON1 SPON2 SPP1 SPRY1 SPRY2 SPRYD3 SPTLC2 SPX SREBF1 SRGAP2 SRGAP3 SRGN SRI SRP14 SRP72 SRPX SRPX2 SRSF11 SSC5D SSH2 SSPN SSR1 SSR2 SSR4 ST18 ST3GAL1 ST3GAL5 ST3GAL6 ST6GAL1 ST6GALNAC3 ST8SIA4 STARD13 STAT5B STAT6 STAU2 STIM2 STK10 STK3 STK38L STK39 STOM STOX1 STOX2 STPG2 STRBP STX8 STXBP5L SUCLA2 SUGCT SUMO2 SUN1 SV2B SVEP1 SVIL SWI5 SYCP1 SYK SYN2 SYN3 SYNE2 SYNGR2 SYNPO SYPL1 SYT17 SYTL2 SYTL3 TACC2 TAF1 TAF7 TAFA1 TAFA5 TAGLN2 TANC1 TANC2 TAOK1 TAOK3 TARBP1 TBC1D1 TBC1D22A TBC1D5 TBC1D9 TBCD TBCK TBL1X TBXAS1 TCEAL9 TCF4 TEAD1 TEK TENM2 TENM3 TENM4 TENT2 TENT5A TESK2 TET3 TEX11 TF TFDP2 TFG TFPI TFRC TGFBR2 TGFBR3 TGM2 THADA THBS2 THBS3 THBS4 THRB THRSP THSD4 THSD7A THSD7B THY1 TIAM1 TIAM2 TIMP1 TIMP2 TIMP3 TIMP4 TJP1 TKT TLE1 TLN1 TLN2 TLR5 TM4SF1 TM7SF2 TM9SF2 TMBIM4 TMBIM6 TMC1 TMCC1 TMCO4 TMED10 TMED2 TMEM109 TMEM117 TMEM119 TMEM120B TMEM123 TMEM131L TMEM132B TMEM132C TMEM132D TMEM135 TMEM144 TMEM163 TMEM164 TMEM165 TMEM167A TMEM170B TMEM176A TMEM176B TMEM178A TMEM178B TMEM232 TMEM248 TMEM258 TMEM263 TMEM43 TMEM50A TMEM59 TMEM9 TMEM98 TMT1A TMTC1 TMTC2 TMX4 TNFAIP2 TNFAIP8 TNFRSF1A TNFRSF1B TNFSF10 TNIK TNIP1 TNR TNRC6A TNS1 TNS3 TNXB TOM1L2 TP63 TPK1 TPPP3 TPRG1 TPSB2 TPST1 TPST2 TRABD2B TRAK1 TRAM1 TRAM2 TRAPPC2L TRAPPC8 TRAPPC9 TRARG1 TRDN TRHDE TRIM22 TRIM44 TRIOBP TRIP10 TRPC4AP TRPM3 TRPS1 TSC22D1 TSC22D3 TSEN2 TSGA10 TSHZ2 TSNARE1 TSPAN9 TTBK2 TTC27 TTC38 TTC39C TTC6 TTC7B TTLL7 TTN TTPAL TUBA1A TUBB TUBB6 TULP3 TULP4 TUT4 TWIST2 TXN TXN2 TXNDC15 TXNIP TYROBP TYW1 TYW1B UACA UAP1 UBA2 UBAP2 UBC UBE2E2 UBE2E3 UBE2G2 UBQLN1 UBQLN2 UBR1 UBR3 UBR5 UGDH UGP2 UIMC1 ULK4 UNC13B UNC13C UNC5D UPP2 UROD USP1 USP11 USP12 USP13 USP24 USP32 USP34 USP53 USP6NL UST UTRN UVRAG VAMP2 VAMP8 VAT1 VAT1L VAV1 VAV3 VCAM1 VCAN VEGFA VEGFD VEZF1 VIM VIT VKORC1 VKORC1L1 VPS13A VPS13D VPS35 VPS4B VPS53 VTI1A VWA8 VWF WARS2 WDFY4 WDPCP WDR7 WDR70 WDR93 WIPF1 WNK1 WNT11 WTAP WWC1 WWC2 WWOX WWP1 XBP1 XG XKR6 XPO4 XRCC4 YAP1 YBX3 YWHAB YWHAG YWHAH YWHAQ ZBTB46 ZBTB7C ZC2HC1A ZCCHC7 ZDHHC9 ZEB1 ZEB2 ZFAND3 ZFAND6 ZFAT ZFHX3 ZFHX4 ZFP36 ZFP36L2 ZFYVE28 ZMAT1 ZMIZ1 ZMYM2 ZMYND8 ZNF117 ZNF33A ZNF385D ZNF407 ZNF423 ZNF436 ZNF438 ZNF536 ZNF586 ZNF609 ZNF704 ZNF75D ZNF91 ZNRF3 ZRANB3 ZSWIM5 ZSWIM6
Column: ACEL-23-e14287-s001.xlsx-Sup_Table_2-Supplementary_Table_2_Differentially_expressed_genes_for_each_cell_cluster

Genes (1716): A2M ABCA1 ABCA10 ABCA5 ABCA6 ABCA8 ABCA9 ABHD18 ABHD5 ABI1 ABI3BP ACACB ACADS ACAP2 ACBD6 ACER3 ACKR3 ACSL1 ACSS3 ACTB ACTG1 ACTN1 ACTN4 ACVR1C ACVR2A ACYP2 ADAMTS12 ADAMTS3 ADAMTS6 ADAMTS9 ADAMTSL1 ADD3 ADGRB3 ADGRF5 ADGRL2 ADGRL3 ADGRV1 ADIPOQ ADIPOR2 ADISSP ADK ADM ADNP AFDN AFF3 AFG2A AGBL1 AGBL4 AGFG1 AGL AGMO AGO3 AGPAT2 AGTPBP1 AGTR1 AHCYL2 AHI1 AHNAK AIG1 AKAP10 AKAP12 AKAP19 AKAP6 AKAP9 AKR1C1 AKR1C2 AKT3 ALDH2 ALDH4A1 ALDOC ALG13 ALPK1 AMMECR1 AMY2B ANAPC11 ANGEL2 ANK2 ANK3 ANKAR ANKDD1A ANKFN1 ANKIB1 ANKRD10 ANKRD12 ANKRD26 ANKRD28 ANKRD29 ANKRD30A ANKRD36 ANKRD36C ANKRD44 ANKS1B ANO3 ANO5 ANXA11 ANXA2 ANXA5 ANXA6 AOPEP AP2M1 AP2S1 APBB2 APLF APOD APOE APP APPL2 APRT ARB2A ARFGEF1 ARFIP1 ARGLU1 ARHGAP12 ARHGAP20 ARHGAP21 ARHGAP24 ARHGAP32 ARHGAP42 ARHGAP6 ARHGEF6 ARHGEF7 ARID1B ARID2 ARID4A ARMC8 ARMCX4 ASCC3 ASPNAT ASS1 ASTN2 ATE1 ATF2 ATG14 ATG2B ATL2 ATM ATOSA ATP11B ATP13A3 ATP2C1 ATP5F1B ATP5F1D ATP5F1E ATP5MC3 ATP5ME ATP5MF ATP5MG ATP5PD ATP8A1 ATP8B4 ATP9B ATR ATRNL1 ATXN1 ATXN3 AURKAIP1 AUTS2 AXL BABAM2 BANK1 BAZ2B BBS9 BCAP31 BCAS3 BCKDHB BCL2 BCL6 BCLAF1 BEX3 BICC1 BIN1 BIRC2 BIRC6 BLTP1 BMP2K BMPER BMPR1B BNC2 BOK BRINP3 BRIP1 BRWD1 BSG BTAF1 BTBD7 BTBD9 C12orf42 C14orf39 C19orf12 C19orf53 C1QTNF1 C1S C1orf52 C2CD5 C5orf15 C6 C8orf34 CA10 CAB39 CAB39L CACHD1 CACNA2D1 CACNA2D3 CACNB2 CADM1 CADM2 CADPS CALB2 CALM1 CALM3 CAMKMT CAPN2 CAPN7 CAPNS1 CAPS2 CAPZA1 CARD18 CARD8 CASK CAV1 CAV2 CAVIN1 CBFA2T2 CBLB CBR4 CCAR1 CCDC102B CCDC124 CCDC14 CCDC171 CCDC178 CCDC18 CCDC69 CCDC7 CCDC82 CCDC88A CCDC91 CCND1 CCNL1 CCNL2 CCNT2 CCNY CCSER1 CCSER2 CD109 CD151 CD300LG CD34 CD36 CD44 CD46 CD58 CD63 CD74 CD81 CD93 CD96 CD99 CDC16 CDH12 CDH13 CDH18 CDH20 CDH8 CDHR3 CDK14 CDK8 CDKAL1 CDKN2C CEBPA CELF2 CENATAC CENPC CENPP CEP112 CEP126 CEP128 CEP95 CEPT1 CERS6 CES1 CFAP299 CFAP47 CFAP54 CFAP69 CFD CFH CFL1 CHCHD10 CHCHD2 CHCHD3 CHD9 CHKA CHL1 CHMP2A CHODL CHRM3 CHSY3 CIDEA CIDEC CILP CLASP2 CLIC1 CLIP4 CLK1 CLK2 CLK4 CLSTN2 CLU CNBD1 CNKSR2 CNOT2 CNTN1 CNTN3 CNTN4 CNTN5 CNTN6 CNTNAP2 CNTNAP5 COBLL1 COG5 COL12A1 COL14A1 COL15A1 COL19A1 COL1A1 COL21A1 COL24A1 COL3A1 COL5A2 COL6A6 COLEC12 COMMD10 COP1 COPG2 COPS9 COX4I1 COX5B COX6A1 COX6B1 COX6C COX7A1 COX7A2 COX7C COX8A COXFA4 CPED1 CPLANE1 CPNE4 CPNE8 CPQ CREB5 CREBRF CREBZF CRLS1 CRTAP CRYAB CSAD CSDE1 CSMD1 CSMD3 CSPP1 CST3 CSTB CTIF CTNNA2 CTNNA3 CTNND2 CTSB CTSD CTSK CUL3 CWF19L2 CXCL14 CYB5R3 CYP4X1 DAAM1 DAB1 DACH1 DACH2 DAPK1 DAPK2 DBI DCC DCDC1 DCLK1 DCN DCUN1D4 DCXR DDAH2 DDR2 DDX17 DDX3X DDX5 DENND1B DENND4A DENND5B DEPP1 DGAT2 DGKB DGKI DHCR24 DIAPH2 DIAPH3 DIP2A DIS3L2 DISC1 DLC1 DLG1 DLG2 DLGAP1 DMD DMTF1 DMXL1 DMXL2 DNAH14 DNAH6 DNAJC1 DNAJC10 DNHD1 DNM3 DOCK11 DOCK3 DOCK4 DOCK7 DOCK8 DOP1A DPH6 DPP10 DPT DPYD DRAM2 DRAP1 DSCAM DSE DSTN DTNA DTWD1 DUSP6 DYM DYNC1I1 DYNC2H1 DYNC2LI1 DYNLL1 DYRK1A DZIP3 EBF1 ECH1 ECHDC2 ECHS1 ECM1 ECM2 EDA EDF1 EEF1A1 EEF1D EEF2 EFCAB13 EFEMP1 EFHC1 EFNA5 EGFR EHBP1 EHD2 EIF1 EIF2S2 EIF3A EIF3K EIF4G1 EIF4G3 EIF5A ELL2 ELMO1 ELOB ELP1 ELP2 EMCN EML4 EMP1 ENO1 ENOX1 ENPP1 ENPP2 ENTPD4 EOGT EPB41 EPB41L3 EPB41L4B EPB41L5 EPC1 EPHA5 EPHA6 EPHX1 EPM2A EPS15 EPS8 ERBB4 ERC1 ERC2 ERCC8 ERP44 ERRFI1 ERV3-1 ESR1 ESR2 ESRRG ETFB ETNK1 ETV6 EVI5 EXOC1 EXOC4 EXOC6B EXT1 EYA4 EYS F13A1 FABP4 FAF1 FAH FAM120B FAM135A FAM13A FAM13B FAM199X FAM241A FAM76B FAR1 FARS2 FASN FAT3 FAU FBLN5 FBN1 FBXL17 FBXL20 FBXL4 FBXL7 FBXO28 FBXO38 FBXO9 FBXW11 FBXW7 FCHSD2 FER FGF12 FGF13 FGF14 FGFR1OP2 FGL2 FHIP2A FHIT FHL1 FIGN FIS1 FKBP2 FKBP5 FKBP8 FLI1 FLNA FLRT2 FMN1 FMN2 FMNL2 FMOD FN1 FNBP4 FNDC3A FNDC3B FNIP2 FOCAD FOXJ3 FOXO1 FOXP2 FREM1 FRMD4A FRMD4B FRMPD4 FRYL FST FSTL1 FSTL5 FTH1 FTL FTO FUBP1 FUNDC2 FUT8 FYRD1 G0S2 GABRB1 GABRE GALC GALK2 GALNT13 GALNTL6 GANC GAPDH GART GBE1 GCC2 GCLC GHR GLCCI1 GLIS3 GLS GLT8D1 GLUL GNAI2 GNAQ GNPTAB GOLGA8A GOLGA8B GOPC GPATCH2 GPATCH2L GPATCH8 GPC1 GPC3 GPC5 GPC6 GPCPD1 GPD1 GPD2 GPHN GPI GPNMB GPR158 GPX1 GPX3 GPX4 GREB1L GRIA3 GRIA4 GRID2 GRIK2 GRIN2B GRIP1 GRK3 GRM1 GRM5 GRM7 GRM8 GSDMB GSK3B GSTP1 GUCY1A2 GYPC H2AJ HACE1 HBA1 HBA2 HCN1 HDAC9 HDLBP HEATR5B HECW2 HELZ HERC1 HERC4 HEXB HIBCH HIVEP3 HMCN1 HMGN3 HNRNPA2B1 HNRNPDL HNRNPH1 HNRNPH3 HOOK2 HOXB3 HPSE2 HS6ST3 HSP90AA1 HSP90AB1 HSPB1 HSPB6 HSPB7 HYCC1 HYCC2 IFI44 IFRD1 IGFBP3 IGFBP5 IL1RAPL1 IL1RAPL2 IL6ST IMMP1L IMMP2L INF2 INSL6 INTS6 INTU INVS IQCJ-SCHIP1 IQCM IRAK3 IREB2 IRS1 IRS2 ISOC2 ITFG1 ITGA1 ITGAV ITGB3BP ITM2A ITM2B ITPK1 JAK2 JMJD1C KALRN KANK1 KANSL1 KANSL1L KAT2B KATNBL1 KAZN KCNB2 KCND2 KCNH5 KCNH7 KCNH8 KCNIP4 KCNN2 KCNQ5 KCNS3 KCNT2 KCTD16 KCTD8 KCTD9 KDM4C KHDRBS2 KIAA0586 KIAA0825 KIAA1217 KIAA1328 KIDINS220 KIF13A KIF1C KIF21A KIF3B KLF8 KLHL1 KLHL13 KLHL20 KLHL24 KPNA5 KPNA6 L3HYPDH L3MBTL4 LAMA2 LAMA4 LAMB1 LAMTOR1 LAMTOR2 LAMTOR4 LARGE1 LCORL LDAH LDB2 LDHA LDHB LEP LEPR LGALS1 LGALS3BP LGR4 LHFPL6 LIMA1 LIMCH1 LINGO2 LIPE LMBRD1 LMNA LMO3 LONRF1 LPL LRBA LRFN5 LRMDA LRP1 LRP1B LRRC4C LRRC69 LRRC7 LRRIQ3 LRRK2 LRRTM4 LSAMP LUC7L2 LUC7L3 LUM LUZP2 LVRN LYPLAL1 LYST MACROD2 MAGI1 MAGI2 MAGI3 MALRD1 MAML2 MAML3 MAN1A1 MAN1A2 MAN2A1 MAP1B MAP2K5 MAP3K2 MAP3K7 MAP4K3 MAP4K5 MAP7D1 MAPK10 MAPK8 MARK1 MARK3 MAST4 MBD5 MBNL1 MBNL2 MBTD1 MCAM MCCC1 MCCC2 MCOLN3 MCTP1 MDFIC MDGA2 MDH2 MDM4 ME1 MECOM MED13L MEF2A MEIS1 MEIS2 METTL15 METTL25 MFAP5 MGAT4C MGLL MIA2 MICOS13 MID1 MIPOL1 MIS18BP1 MITF MKLN1 MKNK1 MLLT10 MLXIPL MMP16 MOB3B MON2 MPST MREG MROH9 MRPL41 MRPL54 MRPS34 MRTFB MS4A4A MS4A6A MSR1 MT1X MTERF1 MTHFD2L MTMR2 MYL6 MYL9 MYO16 MYO1C MYO5A MYO9A MYOC MYRIP N4BP2L2 NAA25 NAALADL2 NABP1 NALCN NALF1 NAMPT NAV3 NBEA NBEAL1 NBPF11 NBPF19 NCAM2 NCBP1 NCKAP1 NCKAP5 NCOA2 NCOA6 NCOR1 NDUFA1 NDUFA11 NDUFA2 NDUFA3 NDUFAF3 NDUFB10 NDUFB11 NDUFB2 NDUFB7 NDUFB9 NDUFS5 NDUFS6 NDUFS8 NEBL NEGR1 NEK10 NEK11 NEK7 NELL1 NELL2 NF1 NFATC3 NFE2L1 NFIB NFIC NFIX NFKB1 NGLY1 NHERF2 NHLRC3 NIPBL NIPSNAP3B NKAIN2 NKAIN3 NKTR NLGN1 NLGN4X NLK NMB NME7 NMRK1 NNAT NNT NOL4 NOP58 NOVA1 NOX4 NPAS3 NPY1R NQO1 NR2C1 NR3C1 NR3C2 NRBP2 NRCAM NRDE2 NRF1 NRG1 NRG3 NRP1 NRXN1 NRXN3 NSD3 NSMCE2 NTM NTNG1 NUCKS1 NUCLEOLIN NUMB NUPR1 OAZ1 ODF2L OGA OGT OPCML OPHN1 ORMDL1 OSBPL9 OST4 OTOGL OXNAD1 OXR1 P4HB PACRG PAFAH1B2 PAK3 PALM PALM2AKAP2 PAM PAN3 PAPOLA PAPPA2 PARD3 PARD3B PARK7 PARN PATJ PAXBP1 PBRM1 PBX1 PBX3 PCCA PCDH11X PCDH15 PCDH18 PCDH7 PCDH9 PCED1B PCF11 PCLO PCMTD2 PCNX1 PCOLCE2 PCSK5 PDAP1 PDE3A PDE3B PDE4B PDE4D PDE8A PDGFC PDGFD PDGFRA PDHX PDS5B PDXK PDZD2 PDZRN3 PDZRN4 PEAK1 PEBP1 PELI2 PEMT PER3 PFDN5 PFKFB1 PFKFB3 PFKL PFN1 PHC3 PHF14 PHF20L1 PHF21A PHIP PHLDA3 PHLDB2 PHLPP1 PHPT1 PHTF2 PIAS1 PIAS2 PIBF1 PICALM PID1 PIGG PIGL PIGN PIK3C2A PIK3C2G PIK3CA PIKFYVE PITPNC1 PKD1L2 PKD2 PKHD1 PKM PKN2 PLAAT3 PLAC9 PLAGL1 PLCB1 PLCL1 PLCL2 PLD1 PLEKHA5 PLEKHH2 PLIN4 PLOD2 PLPP3 PLSCR4 PLXDC2 PMEPA1 PMP22 PMS1 PNISR PNPLA2 POGZ POLA1 POLI POLK POLR2E POLR2I POLR2L POSTN POU2F1 PPARG PPDPF PPFIA2 PPIA PPIP5K2 PPM1E PPP1R12A PPP1R12B PPP1R14A PPP1R1A PPP1R1B PPP2R2B PPP2R3A PPP3CA PPP3CC PPP6R3 PPWD1 PRDX2 PRDX5 PRDX6 PRELID2 PRICKLE1 PRICKLE2 PRIM2 PRKAA1 PRKCA PRKCH PRKCQ PRKD1 PRKG1 PRKN PRNP PROS1 PRP4K PRPF38B PRSS23 PRXL2A PSAP PSD3 PSIP1 PSMA1 PSMA7 PSMB6 PSMD8 PSME4 PTBP2 PTEN PTGER3 PTGFR PTH2R PTMA PTMS PTPN13 PTPN4 PTPRD PTPRG PTPRK PTPRM PTPRQ PTPRT PUF60 PUM2 PWWP2A PZP QKI QTMAN R3HCC1L R3HDM1 R3HDM2 RAB1A RAB27B RAB28 RAB3GAP2 RAB7A RABAC1 RABGAP1L RACK1 RAD23A RAD51B RALGAPA1 RALGAPA2 RALYL RANBP17 RAP1GDS1 RAPGEF2 RARRES2 RASA2 RASGEF1B RBBP6 RBFOX1 RBM25 RBM26 RBM39 RBM5 RBM6 RBMS1 RBMS3 RBMX RBP4 RBPMS RCOR3 RDH5 RECK RELCH RELN RERE RERG REV3L RFX3 RFX7 RGS17 RGS7 RHOA RIC1 RICTOR RIGI RIMKLB RIMS1 RIMS2 RIN2 RIT2 RNF111 RNF130 RNF19A RNF217 RNF24 RNGTT RNLS RNPC3 RNPEPL1 ROBO1 ROBO2 ROMO1 RORA RPAP2 RPL10 RPL10A RPL11 RPL12 RPL13 RPL13A RPL14 RPL15 RPL18 RPL18A RPL19 RPL21 RPL23 RPL23A RPL24 RPL27 RPL27A RPL28 RPL29 RPL3 RPL30 RPL31 RPL32 RPL34 RPL35 RPL35A RPL36 RPL36AL RPL37 RPL37A RPL38 RPL39 RPL4 RPL41 RPL5 RPL6 RPL7 RPL7A RPL8 RPL9 RPLP0 RPLP1 RPLP2 RPRD1A RPS11 RPS12 RPS13 RPS14 RPS15 RPS16 RPS18 RPS19 RPS2 RPS20 RPS21 RPS24 RPS25 RPS26 RPS27 RPS27A RPS28 RPS29 RPS3 RPS3A RPS4X RPS5 RPS6 RPS6KA5 RPS6KC1 RPS7 RPS8 RPS9 RPSA RRBP1 RREB1 RSRC1 RSRC2 RSRP1 RTN1 RUFY2 RUNX1 RUNX1T1 RXRA RYR2 RYR3 S100A10 S100A11 S100A13 S100A4 S100A6 S100B SAA1 SAA2 SAT1 SBF2 SCAI SCAPER SCARA5 SCD SCFD1 SCFD2 SCGB2B2 SCLT1 SCMH1 SCML1 SCN2A SDCCAG8 SDK1 SEC24B SEC31A SECISBP2L SELENOW SEMA3A SEMA3C SEMA3D SEMA6D SENP6 SENP7 SERF2 SESN1 SESTD1 SETBP1 SETD5 SF3B1 SFPQ SGCD SGCE SGCZ SGMS1 SH3BGRL3 SH3D19 SHANK3 SHLD2 SHOC1 SHPRH SHTN1 SIAH1 SIK2 SIPA1L1 SKAP1 SKIC3 SLC10A7 SLC14A2 SLC16A7 SLC19A2 SLC19A3 SLC1A3 SLC22A3 SLC24A3 SLC25A1 SLC25A13 SLC25A21 SLC25A24 SLC25A27 SLC25A36 SLC25A46 SLC25A6 SLC27A6 SLC29A4 SLC2A13 SLC30A7 SLC30A9 SLC35F4 SLC38A2 SLC38A6 SLC39A10 SLC39A11 SLC44A5 SLC49A4 SLC4A10 SLC4A4 SLC4A7 SLC5A3 SLC5A6 SLC7A6 SLC8A1 SLC9A9 SLIT2 SLMAP SLTM SMARCAD1 SMCHD1 SMG1 SMIM36 SMIM8 SMURF1 SMYD3 SNCG SNTG1 SNTG2 SNX14 SOD1 SOD3 SON SORCS1 SORCS3 SOS1 SOS2 SOX5 SOX6 SPAAR SPAG16 SPAG17 SPAG9 SPARC SPATA6 SPATA7 SPG11 SPIDR SPIN1 SPIN3 SPOCK1 SPOCK3 SPTAN1 SREK1 SRGAP1 SRP14 SRPX SRSF11 SRSF2 SRSF5 SRSF6 SRSF7 SSBP2 SSH2 ST13 ST3GAL6 ST8SIA1 ST8SIA4 STAG1 STARD13 STAT2 STK3 STK38L STK39 STPG2 STRBP STXBP5 STXBP5L STXBP6 SUCLG2 SUGCT SUMF1 SUN1 SUPT20H SUPT3H SVEP1 SWT1 SYCP1 SYNE1 SYNPO SYNPR SYT1 SYT14 TAF1D TAFA1 TAFA2 TAGLN TALDO1 TANC1 TANC2 TANK TAOK3 TASP1 TBC1D19 TBC1D32 TBC1D4 TBC1D5 TBCK TCERG1 TCF12 TCF4 TCF7L2 TDRD3 TEAD1 TECR TEK TENM1 TENM2 TENM3 TENT2 TENT5A TET2 TEX9 TFCP2 TFPI TGFBR2 TGFBR3 THBS2 THOC2 THRB THRSP THSD7B TIA1 TIMM13 TKT TLE5 TLK1 TLN1 TM9SF2 TMBIM1 TMED5 TMEM117 TMEM131L TMEM132C TMEM135 TMEM144 TMEM164 TMEM165 TMEM168 TMEM170B TMEM232 TMEM245 TMEM37 TMEM87A TMSB10 TMSB4X TMTC1 TMX3 TNFAIP8 TNIK TNIP1 TNKS TNRC6A TNS1 TOMM7 TPI1 TPK1 TPP2 TPRG1 TPT1 TRA2A TRAK1 TRARG1 TRDN TRHDE TRIM33 TRIO TRIP12 TRMT11 TRMT112 TRO TRPC4 TRPC6 TRPM3 TRPM7 TRPS1 TSGA10 TSHZ2 TSPAN8 TSPO TST TSTD1 TTBK2 TTC14 TTC17 TTC21B TTC28 TTC33 TTC6 TTN TUBB TUBB2A TUBB4B TUSC3 TUT4 TWIST2 U2SURP UBA52 UBA6 UBB UBC UBE2E2 UBE3D UBL5 UBN2 UBR2 UBR3 UBXN6 UCP2 UGGT2 UHRF2 ULK4 UNC13C UNC5C UNC5D UNC79 UPP2 UQCR10 UQCR11 UQCRB UQCRC1 UQCRQ USH2A USP15 USP24 USP25 USP3 USP32 USP33 USP34 USP40 USP45 USP47 USP53 USP9Y UST UVRAG UVSSA VAV3 VCAN VEGFB VEZT VIM VMP1 VPS13A VPS13B VPS13C VPS50 VPS54 VRK2 VTA1 VTI1A VWA8 WASHC4 WASHC5 WDFY3 WDPCP WDR19 WDR20 WDR26 WDR37 WDR41 WDR7 WDR70 WDR72 WSB1 WTAP WWOX XIRP2 XPR1 XRCC4 XRN1 YAP1 YTHDC2 ZBED5 ZBTB20 ZCCHC7 ZDHHC17 ZDHHC20 ZDHHC21 ZFAND3 ZFAND5 ZFAND6 ZFC3H1 ZFHX3 ZFHX4 ZFPM2 ZFYVE9 ZKSCAN8 ZMAT1 ZMYM2 ZNF117 ZNF124 ZNF189 ZNF248 ZNF254 ZNF273 ZNF292 ZNF302 ZNF33A ZNF385B ZNF385D ZNF407 ZNF431 ZNF438 ZNF449 ZNF518A ZNF521 ZNF638 ZNF644 ZNF717 ZNF75D ZNF804B ZNF83 ZNHIT1 ZPLD1 ZRANB2 ZRANB3 ZSWIM6
Column: ACEL-23-e14287-s001.xlsx-Sup_Table_2-Unnamed_14

Paper: PMC11561672 (part 1 of 4)
